Paper: PMC11292017 (part 1 of 2)
Gene lists read by software from the paper's tables and supplementary files (Rummagene). Names were converted to human gene symbols, whatever the organism studied; row order is not kept.

Column: 41598_2024_Article_68648.nxml-Table_1-GBM_molecular_subtypes
Genes (41): ACSBG1, ACSL3, ADGRE5, AFAP1L1, CAMP, CCND2, CDH4, CHRNA9, COL6A3, COXFA4L3, CREB5, CYP1B1, DENND2A, ERFE, ETV4, EYA2, FBN3, GAS1, GFRA1, IGFBP6, IL6, IRX2, KLRC3, LGALS3, LKAAEAR1, LOX, LY96, MDGA2, MEX3B, MOXD1, MRC1, NAMPT, NHLH1, NKAIN1, NPPA, PCDH15, PLA2G5, PODNL1, RASL11B, RCOR2, SCNN1B

Column: 41598_2024_Article_68648.nxml-Table_1-Gene_Expression_TCGA
Genes (20): BAX, BRCA2, BRD4, CD274, CDKN2A, DMRTA2, DUSP4, DVL3, EEF2K, F13A1, GAPDH, GATA6, KDR, MYH11, NF2, NOTCH1, SERPINE1, SMAD1, SRC, TFRC

Column: 41598_2024_68648_MOESM10_ESM.xlsx-Sheet1-Marker_genes
Genes (398): A2ML1, ABCC3, ACSBG1, ACSL3, ADAM19, ADAMTS3, ADGRB1, ADGRE5, ADRA1D, AFAP1L1, AGAP2, AIFM3, AK5, AMOTL2, ANPEP, APCDD1L, AQP9, ARAP3, ARC, ART3, ATCAY, B4GALNT1, BCAS1, BCAT1, BCL2A1, BCL3, BLM, C10orf105, C1QL1, C1QL3, C2CD4A, C6orf141, C6orf15, CA10, CA12, CACNG3, CACNG8, CALY, CAMK1G, CAMK2A, CAMK2B, CAMP, CAPSL, CCK, CCL18, CCL2, CCL20, CCL7, CCND2, CD163, CD70, CD82, CDCA7L, CDH4, CDH6, CDK4, CDK6, CDS1, CELF3, CELF4, CELF5, CFAP107, CFAP73, CFAP90, CHD5, CHGA, CHI3L1, CHI3L2, CHRM1, CHRNA1, CHRNA9, CHST8, CLCF1, CLDN23, CNTN3, COL11A1, COL1A1, COL1A2, COL20A1, COL26A1, COL3A1, COL6A3, COL8A1, COL9A3, COXFA4L3, CPLX2, CPNE4, CPNE6, CRABP1, CREB3L1, CREB5, CREG2, CRLF1, CRYM, CSDC2, CSF3, CSPG5, CSTA, CXCL1, CXCL13, CXCL14, CXCL3, CXCL5, CXCL6, CXCL8, CYP1B1, DAAM2, DBX2, DCX, DDN, DENND2A, DKK1, DLL3, DLX5, DMRTA2, DPP4, DRC11, DSCAML1, DUSP4, DYNC1I1, EBF3, EGFR, ELFN2, ELOVL2, EPHB1, EPHB6, ERBB3, ERFE, ETNPPL, ETV4, EYA2, F13A1, FAM163B, FAM81B, FBN3, FCGR2B, FERMT1, FGFR3, FNDC9, FPR2, FREM2, FREM3, GABRA1, GABRA3, GABRA5, GABRG1, GABRG2, GAD2, GAL3ST1, GALNT5, GAS1, GFRA1, GJB6, GNG7, GOLGA7B, GPC2, GPR17, GRID2, GRIK3, GRIN1, HAMP, HMX1, HOPX, HP, HPCA, HPCAL4, HTR1D, IBSP, IGF2, IGFBP6, IGFBPL1, IL2RA, IL6, ILDR2, INKA2, INSM1, INSYN2A, IRX2, JAG1, JCHAIN, JPH3, KCNE5, KCNF1, KCNIP1, KCNJ3, KCNN4, KIF21B, KIRREL3, KLHDC8A, KLHL4, KLRC2, KLRC3, KLRC4, L1CAM, LANCL2, LFNG, LGALS3, LGI1, LHFPL3, LIF, LILRA5, LIMS2, LKAAEAR1, LMF1, LMO1, LOX, LRATD1, LTF, LUM, LY96, LYVE1, MACROH2A2, MAL2, MARCHF9, MARCO, MARVELD3, MCEMP1, MDGA2, MEDAG, MEOX2, MEX3B, MLC1, MMP19, MMP7, MOXD1, MRC1, MYBPH, MYT1, NAMPT, NAT16, NCMAP, NEFM, NES, NETO1, NHLH1, NIPSNAP2, NKAIN1, NLGN3, NNAT, NNMT, NOS2, NPNT, NPPA, NR0B1, NSG2, NTN4, NTSR2, NXPH1, OPALIN, OPCML, OR4N2, OTOS, PACSIN1, PAK5, PCDH15, PCMTD2, PCP4L1, PDGFA, PDGFRA, PDYN, PHF24, PHYHIP, PI3, PIPOX, PLA2G2A, PLA2G5, PLAAT1, PLAUR, PLPPR1, PLPPR3, PNMT, PNOC, PODNL1, PPBP, PPP1R1A, PPP1R1B, PPP2R2C, PRKCG, PTGS2, PTN, PTX3, PYGM, RAB33A, RARRES1, RASAL1, RASL11B, RBFOX1, RCAN1, RCOR2, RDH10, RETN, RGS6, RHOD, RHOJ, RIMS4, RNASE2, RNASE3, RNF157, RPH3A, RPRM, RSPH1, RSPH4A, RTP5, S100A4, S100A8, S100A9, SAA2, SCGB1D2, SCNN1B, SCRT2, SEC61G, SEMA6D, SERPINE1, SEZ6L, SH3GL2, SHD, SHISA7, SLC12A5, SLC14A1, SLC17A7, SLC18A3, SLC1A1, SLC24A3, SLC32A1, SLC4A4, SLC6A11, SLC6A17, SLC7A10, SLC8A2, SLC8A3, SLITRK1, SLPI, SMIM18, SMOC1, SNAP25, SNCB, SNX22, SOCS2, SOCS3, SOX8, SPMIP6, SPOCD1, SPP1, SPRY1, SPRY4, SPX, SRGN, SRPX2, SST, ST8SIA5, SULT4A1, SUSD5, SV2B, SYN1, SYN2, SYNPR, SYT1, SYT13, SYT4, SYT6, SYT9, TAC3, TAFA3, TGM5, THBS1, THSD1, TIMP1, TLCD1, TLE2, TLX1, TMEFF2, TMEM130, TMEM132C, TMSB15A, TMT1B, TNFRSF19, TNR, TPPP, TREM1, TRIB2, TRIM67, TRIO, TUBB4A, UGT8, VAV3, VIPR2, VSIG4, VSNL1, VSTM2B, WDR38, WIF1, WNT10A, WSCD1, ZDHHC23, ZIC2, ZNF385B, ZNF488, ZNF560

Column: 41598_2024_68648_MOESM11_ESM.xlsx-AMP-Unnamed_5
Genes (11): AHCTF1, CNST, SCCPDH, SMYD3, TFB2M, VN1R5, ZNF124, ZNF496, ZNF669, ZNF670, ZNF695

Column: 41598_2024_68648_MOESM11_ESM.xlsx-AMP-Unnamed_15
Genes (31): ARMC12, BRPF3, C6orf89, CCDC167, CDKN1A, CLPS, CLPSL2, CMTR1, CPNE5, ETV7, FGD2, FKBP5, KCTD20, LHFPL5, MAPK13, MAPK14, MDGA1, MTCH1, PI16, PIM1, PNPLA1, PPIL1, PXT1, RNF8, SLC26A8, SRPK1, SRSF3, STK38, TBC1D22B, TMEM217, ZFAND3

Column: 41598_2024_68648_MOESM11_ESM.xlsx-AMP-Unnamed_16
Genes (148): ADCK5, ADCY8, ADGRB1, AGO2, ANXA13, ARC, ASAP1, ATAD2, BOP1, C8orf33, C8orf76, CCN4, CHRAC1, COL14A1, COL22A1, COLEC10, COMMD5, CPSF1, CSMD3, CYC1, CYP11B1, CYP11B2, CYRIB, DENND3, DEPTOR, DERL1, DGAT1, DNAAF11, DSCC1, EEF1D, EIF3H, ENPP2, EPPK1, EXOSC4, EXT1, FAM135B, FAM91A1, FBXL6, FBXO32, FER1L6, FOXH1, GFUS, GLI4, GML, GPAA1, GPR20, GPT, GRINA, GSDMC, GSDMD, HAS2, HGH1, HSF1, JRK, KCNK9, KCNQ3, KHDRBS3, KIFC2, LRATD2, LRRC14, LRRC24, LY6D, LY6E, LY6H, LY6K, LYNX1, LYPD2, MAF1, MAFA, MAL2, MAPK15, MED30, MRPL13, MTBP, MTSS1, MYC, NAPRT, NDRG1, NDUFB9, NRBP2, NSMCE2, NTAQ1, OPLAH, PARP10, PHF20L1, PLEC, PPP1R16A, PSCA, PTK2, PTP4A3, PUF60, PYCR3, RAD21, RECQL4, RHPN1, RNF139, RPL8, SACK1A, SACK1H, SAMD12, SCRIB, SCRT1, SHARPIN, SLA, SLC30A8, SLC33A2, SLC39A4, SLC52A2, SLURP1, SNTB1, SPATC1, SQLE, ST3GAL1, TAF2, TATDN1, TBC1D31, TG, THEM6, TIGD5, TMEM65, TMEM71, TNFRSF11B, TONSL, TOP1MT, TRAPPC9, TRIB1, TRPS1, TSNARE1, TYW2, UTP23, VPS28, WASHC5, WDR97, ZC3H3, ZFAT, ZFP41, ZFTRAF1, ZHX1, ZHX2, ZNF16, ZNF250, ZNF34, ZNF517, ZNF572, ZNF623, ZNF696, ZNF7, ZNF707

Column: 41598_2024_68648_MOESM11_ESM.xlsx-AMP-Unnamed_37
Genes (14): C1orf116, C4BPA, C4BPB, CD55, CR1, CR2, FCAMR, FCMR, IL19, IL20, IL24, PFKFB2, PIGR, YOD1

Column: 41598_2024_68648_MOESM11_ESM.xlsx-DEL-Unnamed_3; 41598_2024_68648_MOESM11_ESM.xlsx-DEL-Unnamed_31; 41598_2024_68648_MOESM11_ESM.xlsx-DEL-Unnamed_65
Genes (25): ADAM8, ADGRA1, CALY, CFAP46, CYP2E1, DPYSL4, DUX4, ECHS1, FUOM, INPP5A, JAKMIP3, KNDC1, LRRC27, MTG1, NKX6-2, PAOX, PRAP1, PWWP2B, SPRN, STK32C, SYCE1, TUBGCP2, UTF1, VENTX, ZNF511

Column: 41598_2024_68648_MOESM11_ESM.xlsx-DEL-Unnamed_6
Genes (139): ACAT2, ADAT2, ADGRG6, AFDN, AGPAT4, AIG1, AKAP12, ARFGEF3, ARID1B, C6orf118, C6orf120, CCDC170, CCDC28A, CCR6, CEP43, CITED2, CLDN20, CNKSR3, DACT2, DCPH1, DLL1, DYNLT1, DYNLT2, ECT2L, EPM2A, ERMARD, ESR1, EZR, FAM120B, FBXO30, FBXO5, FNDC1, FRMD1, FUCA2, GINM1, GPR31, GRM1, GTF2H5, HEBP2, HECA, HIVEP2, IFNGR1, IGF2R, IL20RA, IL22RA2, IPCEF1, IYD, KATNA1, KIF25, LATS1, LPA, LRP11, LTV1, MAP3K4, MAP3K5, MAP7, MAS1, MPC1, MRPL18, MTHFD1L, MTRF1L, MYCT1, NMBR, NOX3, NUP43, OLIG3, OPRM1, PACRG, PBOV1, PCMT1, PDCD2, PDE10A, PERP, PEX3, PEX7, PHACTR2, PHF10, PLAGL1, PLEKHG1, PLG, PNLDC1, PPIL4, PPP1R14C, PRKN, PSMB1, QKI, RAB32, RAET1E, RAET1G, RAET1L, REPS1, RGS17, RMND1, RNASET2, RPS6KA2, RSPH3, SASH1, SCAF8, SERAC1, SF3B5, SFT2D1, SHPRH, SLC22A1, SLC22A2, SLC22A3, SLC35D3, SMOC2, SNX9, SOD2, STX11, STXBP5, SUMO4, SYNE1, SYNJ2, SYTL3, TAB2, TAGAP, TBP, TBXT, TCP1, TFB1M, THBS2, TIAM2, TNFAIP3, TTLL2, TULP4, TXLNB, ULBP1, ULBP2, ULBP3, UNC93A, UST, UTRN, VIP, VTA1, WDR27, WTAP, ZBTB2, ZDHHC14

Column: 41598_2024_68648_MOESM11_ESM.xlsx-DEL-Unnamed_7
Genes (20): BDP1, CARTPT, CCDC125, CCNB1, CDK7, CENPH, GTF2H2, KGD4, MARVELD2, MCCC2, NAIP, OCLN, PIK3R1, RAD17, SERF1A, SERF1B, SLC30A5, SMN1, SMN2, TAF9

Column: 41598_2024_68648_MOESM11_ESM.xlsx-DEL-Unnamed_9
Genes (76): ABCC4, ABHD13, ANKRD10, ARHGEF7, ATP11A, BIVM, CLDN10, CLN5, CLYBL, COL4A1, COL4A2, COMMD6, DAOA, DCT, DNAJC3, DOCK9, DZIP1, EDNRB, EFNB2, ERCC5, FARP1, FBXL3, FGF14, GPC5, GPC6, GPR18, GPR180, GPR183, HS6ST3, ING1, IPO5, IRS2, ITGBL1, KCTD12, LIG4, LMO7, MBNL2, MYCBP2, MYO16, NALCN, NDFIP2, OBI1, OXGR1, PCCA, POGLUT2, POU4F1, RAB20, RAP2A, RBM26, RNF113B, SCEL, SLAIN1, SLC10A2, SLC15A1, SLITRK1, SLITRK5, SLITRK6, SOX1, SOX21, SPACA7, SPRY2, STK24, TBC1D4, TEX29, TEX30, TGDS, TM9SF2, TMTC4, TNFSF13B, TPP2, TUBGCP3, UBAC2, UCHL3, UGGT2, ZIC2, ZIC5

Column: 41598_2024_68648_MOESM11_ESM.xlsx-DEL-Unnamed_11
Genes (36): ANKS4B, AQP8, ARHGAP17, CACNG3, CDR2, COG7, CRYM, DCTN5, DNAH3, EARS2, EEF2K, ERN2, GGA2, HS3ST2, HS3ST4, IGSF6, LCMT1, LDAF1, METTL9, NDUFAB1, OTOA, PALB2, PDZD9, PLK1, POLR3E, PRKCB, RBBP6, SCNN1B, SCNN1G, SLC5A11, TNRC6A, UBFD1, UQCRC2, USP31, ZKSCAN2, ZP2

Column: 41598_2024_68648_MOESM11_ESM.xlsx-DEL-Unnamed_12
Genes (18): ADCYAP1, CETN1, CLUL1, COLEC12, DLGAP1, EMILIN2, ENOSF1, EPB41L3, L3MBTL4, LPIN2, METTL4, MYOM1, NDC80, THOC1, TYMS, USP14, YES1, ZBTB14

Column: 41598_2024_68648_MOESM11_ESM.xlsx-DEL-Unnamed_13
Genes (487): ABHD2, ACSBG1, ACTC1, ADAM10, ADAMTS17, ADAMTS7, ADAMTSL3, ADPGK, AEN, AFG2B, AKAP13, ALDH1A2, ALDH1A3, ALPK3, ANKDD1A, ANP32A, ANPEP, ANXA2, AP3B2, AP3S2, AP4E1, APBA2, APH1B, AQP9, AQR, ARHGAP11A, ARID3B, ARIH1, ARNT2, ARPP19, ARRDC4, ASB7, ATOSA, ATP10A, ATP8B4, AVEN, B2M, BAHD1, BBS4, BCL2A1, BCL2L10, BLM, BLOC1S6, BMF, BNC1, BNIP2, BTBD1, BUB1B, C15orf40, C2CD4B, CA12, CALML4, CAPN3, CATSPER2, CCDC32, CCDC33, CCNB2, CCNDBP1, CCPG1, CD276, CDAN1, CDIN1, CELF6, CEMIP, CEP152, CERS3, CFAP161, CGNL1, CHAC1, CHD2, CHRFAM7A, CHRM5, CHRNA3, CHRNA5, CHRNA7, CHRNB4, CHST14, CHSY1, CIAO2A, CIB1, CIB2, CILP, CIMAP1C, CKMT1A, CKMT1B, CLK3, CLN6, CLPX, COMMD4, COPS2, CORO2B, COX5A, COXFA4L3, CPEB1, CPLX3, CRABP1, CRTC3, CSK, CSNK1G1, CSPG4, CTDSPL2, CTSH, CYFIP1, CYP11A1, CYP19A1, CYP1A1, CYP1A2, DAPK2, DENND4A, DET1, DISP2, DLL4, DMXL2, DNAAF4, DNAJA4, DNAJC17, DPH6, DPP8, DTWD1, DUOX1, DUOX2, DUOXA1, DUOXA2, DUT, EDC3, EHD4, EID1, EIF2AK4, EIF3J, ELL3, EMC4, EMC7, EPB42, ETFA, EXD1, FAH, FAM219B, FAM227B, FAM81A, FAN1, FANCI, FBN1, FBXL22, FBXO22, FEM1B, FES, FGF7, FOXB1, FRMD5, FSD2, FSIP1, FURIN, GABPB2, GABRA5, GABRB3, GABRG3, GALK2, GANC, GATM, GCHFR, GCNT3, GJD2, GLCE, GLDN, GNB5, GOLGA6A, GOLGA6B, GOLGA8A, GOLGA8B, GOLGA8G, GOLM2, GPR176, GRAMD2A, GREM1, GTF2A2, HACD3, HAPLN3, HAUS2, HCN4, HDC, HDDC3, HDGFL3, HERC1, HERC2, HEXA, HMG20A, HOMER2, HYPK, ICE2, IDH2, IDH3A, IGDCC3, IGDCC4, IGF1R, IL16, IMP3, INO80, INTS14, IQCH, IQGAP1, IREB2, ISG20, ISL2, ISLR, ISLR2, ITGA11, ITPKA, IVD, KATNBL1, KIF23, KIF7, KLF13, KLHL25, KNL1, KNSTRN, LACTB, LARP6, LCMT2, LCTL, LDHAL6B, LEO1, LINGO1, LINS1, LIPC, LMAN1L, LOXL1, LPCAT4, LRRC28, LRRC49, LRRC57, LRRK1, LTK, LYSMD2, LYSMD4, MAN2A2, MAN2C1, MAP1A, MAP2K1, MAP2K5, MAPDA, MAPK6, MAPKBP1, MCTP2, MEF2A, MEGF11, MEIS2, MESD, MESP1, MESP2, MEX3B, MFAP1, MFGE8, MINAR1, MINDY2, MKRN3, MNS1, MORF4L1, MPI, MRPL46, MRPS11, MTFMT, MTHFS, MTMR10, MYEF2, MYO1E, MYO5A, MYO5C, MYO9A, NDN, NDUFAF1, NEDD4, NEIL1, NEO1, NGRN, NIPA1, NIPA2, NMB, NOP10, NOX5, NPAP1, NPTN, NR2E3, NR2F2, NRG4, NSMCE3, NTRK3, NUSAP1, NUTM1, OAZ2, OCA2, OIP5, ONECUT1, OR4F15, OR4F6, OR4M2, OR4N4, OTUD7A, PAK6, PAQR5, PARP16, PARP6, PCLAF, PCSK6, PDCD7, PDE8A, PDIA3, PEX11A, PGBD4, PIAS1, PIF1, PIGB, PKM, PLA2G4B, PLA2G4D, PLA2G4F, PLCB2, PLEKHO2, PLIN1, PML, POLG, POTEB, PPCDC, PPIB, PPIP5K1, PPP1R14D, PRC1, PRMT2IP, PRTG, PSMA4, PSTPIP1, PTPN9, PYGO1, RAB11A, RAB27A, RAB8B, RAD51, RAMAC, RASGRF1, RASGRP1, RASL12, RBPMS2, RCCD1, RCN2, RFX7, RGMA, RHCG, RHOV, RLBP1, RMDN3, RNF111, RORA, RPAP1, RPL4, RPLP1, RPP25, RPS17, RPS27L, RPUSD2, RSL24D1, RTF1, RYR3, SCAMP2, SCAMP5, SCAPER, SCG3, SCG5, SEC11A, SELENOS, SEMA4B, SEMA6D, SEMA7A, SENP8, SERF2, SERINC4, SH3GL3, SHC4, SHF, SIN3A, SKIC8, SKOR1, SLC12A1, SLC12A6, SLC24A1, SLC24A5, SLC27A2, SLC28A1, SLC28A2, SLC30A4, SLCO3A1, SLTM, SMAD3, SMAD6, SNAP23, SNAPC5, SNRPA1, SNRPN, SNUPN, SNURF, SNX1, SNX22, SNX33, SORD, SPATS1, SPESP1, SPG11, SPG21, SPINT1, SPPL2A, SPRED1, SPTBN5, SQOR, SRP14, ST8SIA2, STARD5, STOML1, STRA6, STRC, SV2B, SYNM, TARS3, TBC1D21, TBC1D2B, TCF12, TERB2, TEX9, TGM5, TGM7, THAP10, THBS1, THSD4, TICRR, TIPE3, TIPIN, TJP1, TLE3, TLN2, TLNRD1, TM2D3, TM6SF1, TMCO5A, TMED3, TMEM266, TMEM62, TMEM87A, TMOD2, TMOD3, TP53BP1, TPM1, TRIM69, TRIP4, TRPM1, TRPM7, TSLIG3B, TSPAN3, TTBK2, TTC23, TTLL13, TUBGCP5, TYRO3, UACA, UBE2Q2, UBE3A, UBL7, UBR1, UNC45A, USP3, USP50, USP8, VPS13C, VPS18, VPS33B, VPS39, WDR72, WDR73, WDR76, ZFAND6, ZFYVE19, ZNF106, ZNF280D, ZNF592, ZNF609, ZNF710, ZNF770, ZNF774, ZSCAN2, ZSCAN29, ZWILCH

Column: 41598_2024_68648_MOESM11_ESM.xlsx-DEL-Unnamed_19
Genes (137): ACTC1, AFG2B, AQR, ARHGAP11A, AVEN, B2M, BAHD1, BLOC1S6, BMF, BUB1B, CAPN3, CATSPER2, CCDC32, CCNDBP1, CDAN1, CDIN1, CHAC1, CHRFAM7A, CHRM5, CHRNA7, CHST14, CKMT1A, CKMT1B, COXFA4L3, CTDSPL2, DISP2, DLL4, DNAJC17, DPH6, DUOX1, DUOX2, DUOXA1, DUOXA2, DUT, EHD4, EIF2AK4, EIF3J, ELL3, EMC4, EMC7, EPB42, EXD1, FAN1, FRMD5, FSIP1, GANC, GATM, GCHFR, GJD2, GOLGA8A, GOLGA8B, GOLM2, GPR176, GREM1, HAUS2, HYPK, INO80, ITPKA, IVD, KATNBL1, KLF13, KNL1, KNSTRN, LCMT2, LPCAT4, LRRC57, LTK, MAP1A, MAPDA, MAPKBP1, MEIS2, MFAP1, MTMR10, MYEF2, NDUFAF1, NOP10, NUSAP1, NUTM1, OIP5, OTUD7A, PAK6, PDIA3, PGBD4, PLA2G4B, PLA2G4D, PLA2G4F, PLCB2, PPIP5K1, PPP1R14D, RAD51, RASGRP1, RHOV, RMDN3, RPAP1, RPUSD2, RTF1, RYR3, SCG5, SEMA6D, SERF2, SERINC4, SHF, SLC12A1, SLC12A6, SLC24A5, SLC28A2, SLC30A4, SNAP23, SORD, SPG11, SPINT1, SPRED1, SPTBN5, SQOR, SRP14, STRC, TERB2, TGM5, TGM7, THBS1, TMCO5A, TMEM62, TMEM87A, TP53BP1, TRIM69, TRPM1, TSLIG3B, TTBK2, TYRO3, UBR1, VPS18, VPS39, WDR76, ZFYVE19, ZNF106, ZNF770, ZSCAN29

Column: 41598_2024_68648_MOESM11_ESM.xlsx-DEL-Unnamed_20
Genes (48): ACSL1, ADAM29, AGA, ANKRD37, ASB5, CASP3, CCDC110, CDKN2AIP, CENPU, CEP44, CYP4V2, DCTD, DUX4, ENPP6, F11, FBXO8, FRG1, FRG2, GALNT7, GLRA3, GPM6A, HAND2, HELT, HMGB2, HPGD, ING2, IRF2, KLKB1, LRP2BP, MTNR1A, NEIL3, PDLIM3, PRIMPOL, RWDD4, SAP30, SCRG1, SLC25A4, SNX25, SORBS2, SPATA4, SPCS3, STOX2, TLR3, UFSP2, VEGFC, WDR17, WWC2, ZFP42

Column: 41598_2024_68648_MOESM11_ESM.xlsx-DEL-Unnamed_21
Genes (186): A1BG, AURKC, BRSK1, C19orf18, CACNG6, CACNG7, CACNG8, CCDC106, CDC42EP5, CHMP2A, CNOT3, COX6B2, DNAAF3, DPRX, DUXA, EPN1, EPS8L1, FCAR, FIZ1, GALP, GP6, HSPBP1, IL11, ISOC2, KIR2DL1, KIR2DL3, KIR2DL4, KIR2DS4, KIR3DL1, KIR3DL2, KIR3DL3, KMT5C, LAIR1, LAIR2, LENG1, LENG8, LENG9, LILRA1, LILRA2, LILRA3, LILRA4, LILRA5, LILRA6, LILRB1, LILRB2, LILRB3, LILRB4, LILRB5, MBOAT7, MYADM, MZF1, NAT14, NCR1, NDUFA3, NLRP11, NLRP12, NLRP13, NLRP2, NLRP4, NLRP5, NLRP7, NLRP8, NLRP9, OSCAR, PEG3, PPP1R12C, PPP2R1A, PPP6R1, PRKCG, PRPF31, PTPRH, RDH13, RPL28, RPS5, RPS9, SLC27A5, SYT5, TFPT, TMC4, TMEM190, TMEM86B, TNNI3, TNNT1, TRIM28, TSEN34, TTYH1, U2AF2, UBE2M, UBE2S, USP29, VN1R1, VN1R2, VN1R4, VSTM1, ZBTB45, ZFP28, ZIK1, ZIM2, ZIM3, ZNF132, ZNF134, ZNF135, ZNF160, ZNF17, ZNF211, ZNF256, ZNF264, ZNF274, ZNF28, ZNF304, ZNF320, ZNF324, ZNF324B, ZNF329, ZNF331, ZNF347, ZNF350, ZNF415, ZNF416, ZNF417, ZNF418, ZNF419, ZNF432, ZNF444, ZNF446, ZNF460, ZNF468, ZNF470, ZNF471, ZNF480, ZNF497, ZNF524, ZNF528, ZNF530, ZNF543, ZNF544, ZNF547, ZNF548, ZNF549, ZNF550, ZNF551, ZNF552, ZNF577, ZNF579, ZNF580, ZNF581, ZNF582, ZNF583, ZNF584, ZNF586, ZNF587, ZNF600, ZNF606, ZNF610, ZNF611, ZNF613, ZNF614, ZNF615, ZNF616, ZNF628, ZNF649, ZNF665, ZNF667, ZNF671, ZNF677, ZNF701, ZNF71, ZNF749, ZNF761, ZNF765, ZNF766, ZNF772, ZNF773, ZNF776, ZNF784, ZNF787, ZNF8, ZNF805, ZNF808, ZNF83, ZNF835, ZSCAN1, ZSCAN18, ZSCAN22, ZSCAN4, ZSCAN5A

Column: 41598_2024_68648_MOESM11_ESM.xlsx-DEL-Unnamed_23
Genes (223): ADM, AKIP1, AMPD3, ANO9, AP2A2, APBB1, ARFIP2, ART1, ART5, ASCL2, ASCL3, B4GALNT4, BET1L, BRSK2, C11orf16, C11orf42, CARS1, CAVIN3, CCKBR, CD151, CD81, CDHR5, CDKN1C, CEND1, CHID1, CHRNA10, CIMAP1A, CNGA4, CRACR2B, CTR9, CTSD, CYB5R2, DCHS1, DEAF1, DENND2B, DENND5A, DKK3, DNHD1, DRD4, DUSP8, EIF3F, EIF4G2, EPS8L2, FHIP1B, GALNT18, GATD1, HBB, HBD, HBE1, HBG1, HBG2, HPX, HRAS, IFITM1, IFITM2, IFITM3, IFITM5, IGF2, ILK, INS, INS-IGF2, IPO7, IRAG1, IRF7, KCNQ1, KRTAP5-1, KRTAP5-2, KRTAP5-3, KRTAP5-4, KRTAP5-6, LMNTD2, LMO1, LRRC56, LSP1, LYVE1, MICAL2, MMP26, MRGPRE, MRPL17, MRPL23, MUC2, NAP1L4, NLRP10, NLRP14, NLRP6, NRIP3, NUP98, OLFML1, OR10A2, OR10A3, OR10A4, OR10A5, OR10A6, OR2AG1, OR2AG2, OR2D2, OR2D3, OR51A2, OR51A4, OR51A7, OR51B2, OR51B4, OR51B5, OR51B6, OR51D1, OR51E1, OR51E2, OR51F1, OR51F2, OR51G1, OR51G2, OR51I1, OR51I2, OR51L1, OR51M1, OR51Q1, OR51S1, OR51T1, OR51V1, OR52A1, OR52A5, OR52B2, OR52B4, OR52B6, OR52D1, OR52E2, OR52E4, OR52E5, OR52E6, OR52E8, OR52H1, OR52I1, OR52I2, OR52J3, OR52K1, OR52K2, OR52L1, OR52M1, OR52N1, OR52N2, OR52N4, OR52N5, OR52R1, OR52W1, OR56A1, OR56A3, OR56A4, OR56B1, OR56B4, OR5P2, OR5P3, OR6A2, OSBPL5, OVCH2, PARVA, PGGHG, PHLDA2, PIDD1, PKP3, PNPLA2, POLR2L, PPFIBP2, PSMD13, PTDSS2, RASSF7, RBMXL2, RHOG, RIC3, RIC8A, RNF141, RNH1, RPL27A, RPLP2, RRM1, RRP8, SBF2, SCGB1C1, SCT, SCUBE2, SIGIRR, SIRT3, SLC25A22, SLC67A1, SMPD1, STIM1, STK33, SWAP70, SYT8, SYT9, TAF10, TALDO1, TEAD1, TH, TIMM10B, TMEM41B, TMEM80, TMEM9B, TNNI2, TNNT3, TOLLIP, TPP1, TRIM21, TRIM22, TRIM3, TRIM34, TRIM5, TRIM6, TRIM6-TRIM34, TRIM68, TRPM5, TSPAN32, TSPAN4, TSSC4, TUB, UBQLN3, UBQLNL, USP47, WEE1, ZBED5, ZNF143, ZNF195, ZNF214, ZNF215

Column: 41598_2024_68648_MOESM11_ESM.xlsx-DEL-Unnamed_25
Genes (13): ARF3, DDN, DHH, DRC2, FKBP11, LMBR1L, PRKAG1, RHEBL1, TUBA1A, TUBA1B, TUBA1C, WNT1, WNT10B

Column: 41598_2024_68648_MOESM11_ESM.xlsx-DEL-Unnamed_27
Genes (5): BAZ1A, CFL2, FAM177A1, SNX6, SRP54

Column: 41598_2024_68648_MOESM11_ESM.xlsx-DEL-Unnamed_28
Genes (6): CD68, EIF4A1, SENP3, TNFSF12, TNFSF12-TNFSF13, TNFSF13

Column: 41598_2024_68648_MOESM11_ESM.xlsx-DEL-Unnamed_30
Genes (67): ADAMTS6, AGGF1, ANKRA2, AP3B1, BDP1, BTF3, CARTPT, CCDC125, CCNB1, CD180, CDK7, CENPH, CENPK, CERT1, CRHBP, CWC27, ENC1, ERBIN, F2R, F2RL1, F2RL2, FCHO2, FOXD1, GCNT4, GFM2, GTF2H2, HEXB, HMGCR, IQGAP2, KGD4, LHFPL2, MAP1B, MARVELD2, MCCC2, MRPS27, NAIP, NLN, NSA2, OCLN, OTP, PDE8B, PIK3R1, POLK, PPWD1, PTCD2, RAD17, S100Z, SCAMP1, SERF1A, SERF1B, SGTB, SLC30A5, SMN1, SMN2, SREK1, SREK1IP1, SV2C, TAF9, TBCA, TMEM171, TMEM174, TNPO1, TRIM23, UTP15, WDR41, ZBED3, ZNF366

Column: 41598_2024_68648_MOESM11_ESM.xlsx-DEL-Unnamed_32
Genes (25): ADTRP, BLOC1S5, BMP6, CAGE1, DSP, EDN1, EEF1E1, ELOVL2, ERVFRD-1, GCM2, GCNT2, HIVEP1, MAK, NEDD9, PAK1IP1, RIOK1, RREB1, SLC35B3, SNRNP48, SSR1, SYCP2L, TFAP2A, TMEM14B, TMEM14C, TXNDC5

Column: 41598_2024_68648_MOESM11_ESM.xlsx-DEL-Unnamed_33
Genes (40): ASPN, AUH, BARX1, BICD2, CARD19, CDK20, CENPP, CKS2, CTSL, DAPK1, DIRAS2, ECM2, FAM120A, FAM120AOS, FGD3, GADD45G, IARS1, IPPK, NFIL3, NINJ1, NOL8, NXNL2, OGN, OMD, PHF2, PTPDC1, ROR2, S1PR3, SECISBP2, SEMA4D, SHC3, SLC71A2, SPATA31E1, SPIN1, SPTLC1, SUSD3, SYK, WNK2, ZNF169, ZNF484
